Paper: PMC9297286
Source: Rummagene, which extracts columns of genes from supplementary tables. Genes are given as human symbols even where the study used another organism, and not in the table's order.

Column: Table_1.DOCX-0-Rank_methods_in_CytoHubba
Caption: CD40LG, ITGA4, and FYB were calculated by utilizing five algorithms in the plug-in “Cytohubba” (**Supplementary Table 1**)  Click here for additional data file
Genes (11): KDR, LYN, FYB1, MCC, ITGA4, STAT1, ARRB2, CD5, HCK, PTPN11, CD40LG

Column: Table_1.DOCX-0-Rank_methods_in_CytoHubba_1
Caption: CD40LG, ITGA4, and FYB were calculated by utilizing five algorithms in the plug-in “Cytohubba” (**Supplementary Table 1**)  Click here for additional data file
Genes (10): STAT1, PTPN11, CD5, FYB1, ARRB2, ITGA4, HCK, CD40LG, TEAD3, LYN

Column: Table_1.DOCX-0-Rank_methods_in_CytoHubba_2
Caption: CD40LG, ITGA4, and FYB were calculated by utilizing five algorithms in the plug-in “Cytohubba” (**Supplementary Table 1**)  Click here for additional data file
Genes (10): ARRB2, STAT1, CD40LG, KDR, HCK, PTPN11, CD5, LYN, ITGA4, FYB1

Column: Table_1.DOCX-0-Rank_methods_in_CytoHubba_3
Caption: CD40LG, ITGA4, and FYB were calculated by utilizing five algorithms in the plug-in “Cytohubba” (**Supplementary Table 1**)  Click here for additional data file
Genes (10): ITGA4, ARRB2, KDR, FYB1, STAT1, YAP1, LYN, PTPN11, CD40LG, HCK

Column: Table_1.DOCX-0-Rank_methods_in_CytoHubba_4
Caption: CD40LG, ITGA4, and FYB were calculated by utilizing five algorithms in the plug-in “Cytohubba” (**Supplementary Table 1**)  Click here for additional data file
Genes (10): LYN, ITGA4, KDR, ARRB2, FYB1, STAT1, CD40LG, HCK, BATF, PTPN11
